Paper: PMC10953583
Gene lists read by software from the paper's tables and supplementary files (Rummagene). Names were converted to human gene symbols, whatever the organism studied; row order is not kept.

Column: ADVS-11-2306722-s006.pdf-6-Primer
Genes (6): ACAN, ALPL, MMP13, MMP3, RPL13, TRPV4

Column: ADVS-11-2306722-s007.xlsx-Paired-GeneName
Genes (64): AGPAT1, AKR1C1, AKR1C2, AKR1C3, ALDH1A3, ALKBH6, ANGPT2, ANPEP, ASPHD2, ATP1B1, BFSP1, CAMK2A, CGNL1, CXCL1, CXCL6, DYSF, EFNB3, ENPP1, FAM107A, FAM167B, FBXO2, FN1, FST, GJD4, GNA14, GP6, IFI27, IFIT1, INSC, ISG15, JPH2, KIAA1671, LAMA5, MGP, MRPS6, MT1E, MT2A, MX1, NECAB3, OSR2, PCDH15, PFKP, POSTN, PPP1R16A, PRMT1, PTPRE, PTX3, RANBP3L, RERG, SERPINA5, SERPINE2, SIRT5, SLC35F6, SLC5A3, SPX, SRGAP3, SSTR2, STEAP4, STMN3, TCEANC, TEX30, TFPI2, TNFAIP6, ZNF641

Column: ADVS-11-2306722-s003.xlsx-OA_hPCs-Top100-Down_Regulated
Genes (47): ACE, ALG10B, ALKBH2, ALKBH6, ATP10B, C1orf53, C3orf80, CHCHD5, CIMAP3, COL16A1, CPEB1, CXCL6, DENND3, DLG5, DZANK1, EPGN, EVC2, FCHO2, FN1, KCNRG, KIAA0825, MAP7D2, MARVELD2, MT1A, MT1E, MTMR12, NBEAL2, NGEF, PCBP3, PCDH15, PGR, PPP1R36, PTX3, RNF180, ROBO3, RPS26, SCIN, SEMA4A, SHE, SLC13A3, SLC25A53, TCEANC, TGM2, TMEM44, TVP23B, ZNF169, ZNRF2

Column: ADVS-11-2306722-s003.xlsx-OA_hPCs-Top100-1FC_P_0_05
Genes (146): ABL1, ADAM9, ADORA1, AGPAT2, AKR1C2, AKR1C3, ALDH1A3, ALG1, ANPEP, ARHGAP30, ARHGEF40, ARID3B, ASAP2, BCAS3, BLM, CAMK2A, CCDC184, CGNL1, CHST1, CKS2, CLIP3, CLTB, CNOT9, COLEC12, CORO2A, CSRNP1, CYSLTR1, DAPK3, DCLK2, DENND6A, DGCR8, DYSF, EDRF1, EEF1AKMT2, EHMT1, ESS2, FAHD2A, FAM120A, FAM177B, FARP2, FHIP2A, FRG1, GAL3ST4, GEMIN2, GNA12, GNA14, GSTM4, HCFC1R1, HERC5, HEXD, HSPA2, INO80C, IQSEC2, ISG15, ITGB1, JMJD4, KCNN4, KIF16B, LAMA5, LBH, LGALS3BP, LRRC23, LRRC39, LRRC7, MAPRE3, METRNL, MNS1, MPP2, MRPS6, MT2A, MYBPC2, MYDGF, MYOM3, NECAB3, NEIL3, NGFR, NT5C3A, NUP107, OMA1, OSR2, OXSR1, P2RX4, PARPBP, PC, PDK2, PDLIM3, PFKP, PGM2L1, PIGL, PPM1N, PSMA6, PTPRE, PYM1, RAB3IP, RBFA, RECQL5, RHOB, RNASEL, RNF112, RNF40, RPL39L, RPS27A, RUFY2, S1PR3, SCRIB, SEPHS2, SERPINE2, SERPINI1, SETBP1, SGO2, SGTA, SIMC1, SINHCAF, SLC19A1, SLC25A51, SLC35F6, SLC35G1, SLC4A7, SLC5A3, SMIM24, SMPDL3A, STMN3, STS, STX8, SYNPO2, TACC3, TEX30, TFPI2, TGFBI, TMEM143, TMEM168, TNIK, TNNT3, TSPAN10, TSPAN6, USP37, WDR45, ZBED11, ZFAND2A, ZNF358, ZNF483, ZNF586, ZNF641, ZNF784, ZNF823, ZSCAN20

Column: ADVS-11-2306722-s003.xlsx-OA_hPCs-Top100-Up_regulated
Genes (63): ACY1, ADRB1, AGPAT1, ALOX5AP, AMH, ASIC4, ASPHD2, ATP8A2, BFSP1, CD163L1, CDH3, CFAP53, CHKB, CLIC3, CYREN, DIMT1, EML6, ETV3, FAM107A, FAM167B, FAM78A, FAXC, FGFBP3, GABRB3, GAS1, GCSH, GGT5, GP1BA, GRIA4, H2BC15, HSF2BP, ICAM5, IL7, INO80B, INSC, IRAG2, IRAK2, KIAA1671, LRRC4C, METTL3, MSS51, MTPAP, MYH7B, NDUFB7, OTULINL, PIK3AP1, RAB17, RANBP3L, RASAL3, RBM20, RERG, SLC25A48, SLC51A, SMTNL2, SSTR2, TMEM229B, TSPAN1, TVP23C, YJU2B, ZBTB43, ZNF235, ZNF517, ZNF774

Column: ADVS-11-2306722-s005.xlsx-Healthy_hPCs-Top100-Down_Regulated
Genes (34): ABCD1, ALKBH6, CAMTA2, CCDC200, CR1L, CTTNBP2, FAXC, FBP1, FRMD5, GAD1, GRAP2, IL7, KCNJ2, KYNU, LIPT2, LRRC45, LYSET, PCDH15, PCDHB11, PDE10A, RARRES1, RASA4B, RNF227, RNPEP, SLC2A13, SLITRK1, SMTNL2, SPATA17, STEAP4, TCEANC, TMEM178B, ZBTB43, ZG16B, ZNF675

Column: ADVS-11-2306722-s005.xlsx-Healthy_hPCs-Top100-1FC_P_0_05
Genes (77): ADPRH, AKR1C3, ANGPT2, ATG16L2, ATP13A2, ATP1B1, BCAS3, BCL7B, C1orf54, CNTNAP1, CROT, CXCL1, CYB561A3, DMPK, DMTF1, ELOVL4, FGF1, FRRS1, FYB1, GJD4, GNA14, GPKOW, GPR137, HOMER2, HOOK2, HPGD, HYCC2, IPO13, ITGA10, LGALS9, LRRTM2, MACROD2, MARCHF9, MB21D2, MCEE, MED17, MEMO1, MGP, MID1IP1, MT1E, OPHN1, PACRGL, PDK4, PELI3, PGM2L1, PIGL, PIGP, PIK3CD, PLAGL1, PLD2, PLEKHM1, POLB, PPID, PPM1K, PPP1R16A, PTCHD4, PTPN3, PTPRE, RALGAPA2, RNF113A, SERPINE2, SGSM3, SLC27A5, SLC35F6, SLCO4A1, SRGAP3, SRPX2, ST3GAL3, TNFAIP6, TRABD2A, TRAFD1, TRAPPC11, TRAPPC13, ZNF141, ZNF33B, ZNF512B, ZNF585B

Column: ADVS-11-2306722-s005.xlsx-Healthy_hPCs-Top100-Up_regulated
Genes (65): ABCA4, ADAMTS8, AGPAT1, AKR1C1, ASPHD2, ASPNAT, ATP10B, AVIL, CERS1, CORT, DOK3, FBXO2, FLVCR2, FSD2, GP6, GRIP2, GRTP1, HASPIN, HBA1, HIF1AN, HOXB2, HSD17B7, ISG15, JAKMIP2, KCNJ6, KCNK5, KRT16, LANCL3, LDHA, MX1, MYH11, NEK5, NFATC3, NXPH3, PABPC4L, PEX5L, PPP1R3A, PRMT1, PTHLH, PTPN6, RARRES2, RFWD3, RSAD2, SAMD12, SBSN, SERPINA5, SHC2, SIRT5, SLC22A1, SLC25A30, SSTR2, SYP, TESMIN, TMEM163, TMEM59L, TMEM92, TMSB4Y, TNFSF10, TOMM5, ULK4, UTY, ZBTB48, ZNF20, ZNF443, ZNF471
